Gene lists read by software from the paper's tables and supplementary files (Rummagene). Names were converted to human gene symbols, whatever the organism studied; row order is not kept.

Genes (1413): DECR1, MDM4, VSIG10, CHD7, NAALADL2, ZBED11, PRKCE, LYSMD4, SLC25A27, FUT2, GAREM2, CENPO, CCDC141, CNTN1, RGS4, CSMD2, PAPSS1, COX4I1, KMT5B, PURA, TMEM37, CFDP1, AUH, SMYD3, GRPEL1, FBXO31, RIN1, AFAP1L2, RAPGEF3, SLC61A1, TMEM161B, MYH11, ARAP2, GOLM1, PRPSAP1, NOVA1, ZFYVE9, ADGRF3, VIPR1, CD46, MCU, ARC, HLA-F, OAZ2, CD9, IDS, EXOSC7, KANSL1, LUZP2, LRMDA, ST3GAL2, EYA3, MAPK12, ENY2, ANKS1A, YBX3, DYM, EPS8L1, CENPS, RENBP, FUBP3, TRMT2B, DENND2B, ABHD12B, HPS4, PARD3B, NIT1, CYBC1, CIMAP3, TP53I11, GSE1, RDH13, RAB31, NOP53, DOCK6, LOXL2, TTC12, ALG1L2, FOXD1, TRMT13, CDH11, RSRP1, NUP133, ZMYM1, SYNRG, PI16, STX17, TRMO, EPB41L2, CACHD1, SEC11C, BANF1, POFUT2, CC2D2A, RBM6, TENM2, ARHGDIA, L3MBTL1, SUGCT, DAP, PIP5K1B, STXBP1, FICD, SLC25A13, ATXN7L2, KLHL3, MRPS15, PNN, PLA2G2A, AIF1L, B4GALT3, PHF20, TRIM14, AWAT1, KCNS3, WDR46, AK5, LEPR, VPS41, PRKCZ, CLIC3, GNL3L, MCCC1, GMIP, COL24A1, WFDC3, SYNE2, FABP4, RHEX, PTGS2, CAMTA1, GTF3C1, HIF1A, CDH1, MRE11, VMA12, ACAD10, ACSS2, HOXD11, SNX4, C1QTNF6, COX5B, PLEKHA7, C3, MSTO1, PITPNM2, CFB, GRAMD1C, SPACA6, DDR1, MOV10, HOOK1, ETV5, MLPH, ZBTB7B, PCOLCE2, MTHFD2L, SULF1, NPHP4, FGF14, ADAMTS3, SLC35F4, UCP2, CD4, DDX60, YES1, RPS6, THSD4, CDH26, DKK3, PPM1F, CRACR2A, SACK1E, CAPS2, ZDHHC11, TOB1, PPCDC, ANAPC15, POLE2, EDIL3, RBL2, PDZD4, CREM, PMS1, MDH1, TPRG1, FMO5, TANGO2, ZNF736, GALNT5, CIZ1, NINJ1, HNRNPH1, CFAP251, CIMIP2B, EFCAB13, MLH1, TINAGL1, TUBA4A, LPCAT3, ANKRD46, OPHN1, RGS9, GANAB, CYP24A1, NKAIN3, ADAMTS12, GLCCI1, ITGB1, TPM4, TENT4B, ZNF273, PACSIN2, MNT, RPS6KA5, ARIH2, PIKFYVE, SCARB2, AMPD2, VIRMA, NIPAL2, COMMD3-BMI1, ZSWIM7, C1orf216, MAST3, TRAPPC12, NRP2, TFAP2B, GPD2, GLI4, USP43, GDPD5, SZRD1, NDRG1, EXOC4, WWOX, HOXB2, DNAH17, B4GALT2, NDUFAF5, CDC27, LPIN3, NSUN6, LAD1, CHRM3, FOXP1, OVOL2, POT1, BTAF1, MYO7A, CASK, NCAPG2, TSPAN8, ANAPC7, DRAM2, PARVB, PAQR6, PDE3A, BLOC1S5, SLC22A5, ELAPOR1, WASHC4, PARP8, CD34, SLC16A3, ZBTB16, THBS2, ACTN4, OTUD3, UCKL1, SKAP2, ACSL5, KLRD1, CNTRL, NUP58, FUNDC1, OAT, AZI2, RERE, ELP2, HSDL2, MTHFR, TMEM54, AR, MXI1, ATF3, FBLIM1, LGI4, PRDM15, CHRNA9, NUP37, NIPA1, RORC, RUNX2, CD40, ABHD5, MCPH1, MYO18A, WDR7, CYSLTR1, PLP1, MPP7, ADAMTS13, WWP2, IGF1R, EGLN1, QPRT, CCND3, NR3C2, ROBO3, LETMD1, PIP4K2B, DKK1, ZMYND11, KRT7, KANK2, ATOH8, WBP1, QTRT2, GPR162, GPR158, PPFIBP2, ITIH5, CNTN3, ADORA3, SLC28A3, PAXIP1, HOXD10, SET, SGIP1, HOXA13, PDE9A, ZFAND3, MRPS18B, IDE, CIP2A, DNAJC16, SORT1, SIRAL2, TTLL12, CNTNAP3, VPS52, DENND2D, SLC29A3, CEP152, C9orf72, NFASC, SLC34A2, SYNDIG1, ZNF664, GNAS, PCM1, APTX, DLST, SLCO4A1, STIM2, CCDC66, PPIL2, SPARC, ME3, SFXN5, PTPRM, SLC8B1, NHEJ1, CBLN2, DMD, CRLS1, XRRA1, TGFB3, STOX2, SMAD1, ARHGEF3, DPY30, PRMT5, TENM3, LEPROT, CKS1B, FRMD4B, TESK2, LY6G5B, COL9A3, TFAP2A, TNC, GPX8, SHTN1, NFATC1, ALPK2, SKIC2, NECTIN3, ORAI2, SLC38A1, TNS3, CADM1, FBXO34, LIFR, ADAM33, MGMT, SCPEP1, NUP54, SPAG7, PPP1R12B, IL17RD, GORASP1, ARHGAP11B, TRAPPC9, GAS7, ODC1, JCAD, CLDN11, HEY1, SIL1, SYPL2, PCID2, LZTR1, OSR1, PDGFC, FKBP9, ESRRG, TBC1D8, NUDT1, KDELR2, PFKFB4, PDE2A, PLOD1, FBXL3, ANKDD1A, CDK14, NPRL3, ADPGK, UTRN, FAHD2B, APOL3, NANS, DHX9, AIRIM, ANPEP, EXOSC8, ELMO1, FREM1, AREL1, CLIC5, TESC, PFKP, CYP3A5, PBX1, PDE4B, GRTP1, PDGFA, TGFBR3, YLPM1, GARIN1A, C5AR1, PTCD3, SLC4A3, EVA1C, TFDP1, GOLGA8B, FBXW11, FARP1, EPB41, ABHD6, OXNAD1, NSRP1, TRAP1, PRMT1, ALG5, CEP162, SEMA4B, KHDRBS3, SPDL1, OSBPL10, HILPDA, P3H3, RUNX1, DDAH1, CHL1, PDPK1, CCN1, HIVEP3, AOPEP, GALNT16, HSPB8, TACC2, FTSJ3, CASP10, INTS6L, EPB41L4A, CORIN, CYB5R1, DDHD2, SNCG, NAV1, SIX4, LHFPL2, HABP4, MYO1F, FBXL14, LSS, PNPLA7, PRPF31, FHL3, KCNMA1, TRAPPC8, ZNF831, ITGB5, COPZ2, NCBP3, GMDS, MAP3K11, PRR5L, COPB1, CYRIB, GCNT2, GPR17, SPAG1, ZIC4, LRATD2, TJAP1, GBGT1, ANK3, DGAT2, FUT8, NMNAT3, GALNT10, SCNN1A, SH3BP4, MTA3, GRIK3, PRSS23, AMPH, PAK3, CD274, ZMAT1, VAV3, MEI1, DTNB, AZGP1, GALNT8, POU6F1, SPATA13, CYB561, LDB2, BAHCC1, ZNF589, PPARGC1A, WIPI1, CCDC57, RAPGEF4, CCDC88B, CCDC80, GLRX3, UBE2G2, PCNX1, CTDSPL2, CALM1, OLFML3, DRD4, SLC44A4, NFKB2, CHD2, TSPAN1, WDR70, GRAMD2B, METTL25B, DNAJC11, SMUG1, ZNF611, ELMOD3, LGALS9, FAM3B, SEMA3A, PRMT7, SCAMP1, ZIC1, TMEM39A, ATP1A1, ZDHHC13, PIN1, FN1, CACNB4, ZNF644, LRRC75B, ANXA8L1, EBNA1BP2, DGKI, ZBTB20, TMEM92, USP54, MAPK10, IGSF11, SAMD11, ACADVL, AKT2, KCNIP1, SLC25A14, BTF3, PRKAG2, LIMS2, KCNK1, KIAA1191, BCL3, TMEM139, MEIS3, TATDN3, TTC3, TGFBI, NKAP, SPAG17, DPYSL4, INSIG2, CGNL1, CERS2, GTF2B, ADCY7, ZNF462, RGN, DAG1, FCGR2C, NDUFB5, ROR2, EVA1B, AGTR1, PRR4, ZDHHC20, OSR2, NAB2, SMCO2, MTHFD2, CAB39L, PM20D1, CA6, NUP88, SLC2A8, RARG, NTMT2, AZIN2, IQCK, RNF152, TRIM16, RGL2, PCP4, CLEC3B, MFN2, USP53, BTRC, ATP9B, MTCP1, A1BG, RAD51B, CCDC77, SIKE1, FMO1, RNF220, PSMA4, GPX7, COL6A1, LGALS3, NFS1, FOXA1, YAP1, SDR42E1, PCLO, PCDH1, AMY2B, COL4A6, ZNG1A, LIPA, IQANK1, ZBTB35, ECE1, TOMM40L, ADTRP, SEC24D, AQP7, CCNY, UBE2B, SLC12A8, PADI2, SVIP, BAIAP2L1, GABPA, PRRT1, COL9A2, PIPOX, KDM2A, ICA1, LTBP4, ABCC1, SHROOM3, PARP10, KCTD9, COLEC12, LILRB1, MYEOV, CNOT1, CD44, SELENBP1, ZBTB17, ZDHHC15, NEDD9, TNFRSF1A, YY1AP1, SAFB2, ADRA1A, CDK2, COMMD10, TNMD, UPRT, EPSTI1, CNKSR2, NUP107, S100A13, PDE4DIP, RUFY2, SULF2, SIRPB2, SNAP25, C21orf91, ARHGEF28, ANKRD49, TMEM130, GPAA1, GREB1L, HMBOX1, SRRM2, LSM2, ITGA10, HTRA2, SRGAP2, IFT140, NFIA, ELMO2, ALDH3A2, GPC1, AGAP3, ITSN1, DPP9, PSD, RTN3, MMP11, MACROH2A1, RIC3, ENAH, HDAC10, DOK6, RAB11FIP1, PDZD2, SLAIN2, CLSTN3, ZDHHC7, MPP1, A4GALT, SLC29A1, PKD1L2, KCTD13, UCK2, ZNG1F, OGDH, ADD3, S100A8, ETV1, ARMH4, RPTOR, RAB25, PAPOLA, CHRNE, SOX6, HM13, AACS, DCLRE1C, GFPT1, RNF6, ADHFE1, HYPK, MEAF6, IKZF5, MAGED4, MCOLN3, CD36, CD55, SPRY1, GPR141, PPP2R5E, NT5DC2, KALRN, USP44, FGGY, EHF, ROBO2, ATP10D, ERI2, NUMBL, CFAP92, MRPL37, PPP1CA, CLIC2, CPB1, MSL3, SNAPC2, MYMK, MIIP, ATE1, TBC1D25, RABGGTB, PMM2, HECTD3, MPC1, WDR19, ATP5F1C, GFRA2, STK24, TMEM39B, RYR3, TBX5, ZNF704, ZNF827, VAV2, SLC50A1, PAMR1, ARID2, EFCAB14, SERGEF, MFSD11, ROGDI, TBC1D19, TMEM14C, ANKRD37, EYA2, TCAIM, PDZK1, PDCD4, SMOX, DENND1A, COPS9, PDXK, PAG1, ZNF318, MGST1, KIF2C, ADGRG1, GORASP2, GALE, NCOA7, CLCNKA, LAMA3, KIF26B, DOCK2, CREB3L1, LAMA5, ARB2A, HDLBP, LRP1B, MADD, ZC3H11A, COL11A1, TMEM254, C6, PDZK1IP1, LMBR1, HPS1, ZFHX3, ASB13, MTF2, PER1, BEND5, CARMIL1, PTH1R, METTL24, TSHR, RYR2, IMMP2L, SF3B2, MBD5, CP, TBC1D9B, SPEG, RNF144A, ZNF33B, SIK3, AKAP8L, IFT56, GUF1, GRIN2A, USP33, FMO2, NUBPL, ARMCX5-GPRASP2, SALL4, SANBR, PSME4, SPEN, ILF3, TTC39C, ITPR1, GUCY1A1, SLC25A29, PLAU, PDGFRB, BTNL9, ZNF674, LY6E, PEMT, SH3RF2, BTD, ITGB4, OSBPL8, ZBED5, EFNA5, WDR37, BCR, EHD2, UXT, CDKN2A, COL7A1, MTARC2, ARSJ, TPO, SLC43A2, KMT2A, NUP188, GPAM, DDX10, GNB1L, PARP16, B3GALNT2, MCFD2, EMCN, NAA20, CYTH1, LARGE1, CLDND1, RUBCN, EBF1, NTN4, INHBA, LILRA1, PPP1R18, NLRP1, INTS6, PRRC1, JKAMP, SORBS2, MINPP1, CLXN, CEPT1, CALHM2, ARSD, ZFR, VPS72, SLC2A9, DNAH11, FNTB, SOD2, C12orf75, PIK3C2B, LRRN1, TAB1, DTX1, METAP1, ADGRD1, PTPRD, GRK2, GRK4, SNX13, PKP4, USP6NL, AKR1C1, SLC12A2, BACH2, GON4L, PPIE, RAC1, POGLUT2, ZNF511, LRRC17, PRH1, CUX1, CDC42EP4, IGSF22, PKP1, SIGLEC16, NFIB, RNF10, NEMF, KDM8, PYROXD2, PLPP3, PHKB, B4GALNT1, MMP24OS, ALDH3B2, CALCOCO1, ZFPM2, PSIP1, CHKA, PDIA5, PTK2, ARHGEF19, CDA, CCSER2, ADAM12, DUSP22, HLF, BSCL2, NREP, BCAS3, SEPTIN11, ZNF91, RIN3, ADAMTSL5, GLB1, PLEKHM1, VPS26C, WDR48, SNX24, SLCO3A1, LVRN, DRC8, MAGI2, PLIN2, ZNF23, HOMER2, NPC1, PHC2, SMG6, MAN2A2, FRMD6, FRY, SNTG2, VXN, FAM228B, ABCA6, JAK1, ARHGAP12, EGF, NIBAN1, METTL25, SHANK2, SLC38A9, ARHGEF11, NDC1, SDK2, PAM, NR3C1, MSI2, MACC1, TCF7L2, GBP1, SEMA3C, CERCAM, PHTF2, UTP11, CXCL12, HMGB1, FLII, WDPCP, NAA15, FRYL, MCAT, FAM53C, PCMTD2, ANK2, AKAP9, GLUL, EXD3, ANOS1, LPCAT2, APH1A, FNDC5, PAPPA2, ABCA10, HMGCS2, ELF3, CTTN, MTSS1, PLA2G5, COL4A2, DMAP1, AADACL3, ATP5MF-PTCD1, JPH3, IFT80, FNDC1, DNAL4, HEATR3, CLDN12, BSPRY, IL15RA, FEZ2, ESPNL, GALNS, HOXC10, TACC1, CA13, XKR4, LYRM2, PPFIA2, NBEAL1, THBS4, RBM3, MRAS, TSPAN15, MGLL, HDAC4, DIPK2B, ADORA1, GPD1, BRSK1, MAGED1, COL12A1, GSTM5, AP2A1, C8orf76, AP3M2, NTM, TTF2, NBPF3, NECTIN4, ST3GAL6, TBC1D23, TRIM29, NETO1, SGK3, POSTN, ATP5F1B, DCP1B, GSTM4, COL16A1, HMGN1, COL21A1, SMG7, GIGYF2, NPAT, FXYD2, GBA1, WNK2, ARAP3, SLC39A4, SAXO2, NEBL, ZFX, ADA, TSPAN14, MICAL2, POLD2, LAMA2, FTSJ1, SRRM1, MAGI1, SLC26A11, ATG4B, CLSPN, MECR, CYB561D2, UTP4, TBC1D1, DPH5, CPNE5, GRIA4, TRMU, MYO1D, MRPS6, SMARCAL1, DLC1, CDK10, KLF5, MBTD1, EIF2B1, FBH1, LAIR1, GFRA1, RDH5, HSPBAP1, MAN1B1, MATR3, SPATS2L, ZNF148, ALAD, AAK1, DNAJC6, RNF145, TMED4, ST3GAL4, SDF2, MICOS10, SP5, ANKRD54, ANKH, CSRNP3, CDKN1A, RASGRP3, CNKSR3, SH2D3C, EN1, RIIAD1, LEF1, SERPINB11, JAK2, SERPINB5, PSD4, GLIS3, CABYR, SGO2, CHCHD6, COL27A1, SORBS1, MFGE8, CHN1, F3, EPC1, TG, WASHC5, SLC17A5, LDLRAD4, RCAN1, COMMD9, EVI5, PRICKLE2, CDC42SE1, SEMA6A, DNMT3A, ERMP1, PLA2G4C, FOXO6, HSD17B12, WWC1, CMC2, TMEM79, DLEU7, THADA, SELENOW, ARHGAP26, LYPLA2, ECHDC3, PLD1, SRP68, PDE1B, NPR1, PQBP1, FGR, LURAP1L, NNMT, TYW5, SHROOM2, AMBRA1, BEND6, C1S, MTUS1, PTTG1, NRDC, DNAH12, CHLSN, CKAP5, NT5C, PARP1, AQP3, DDX49, MARK3, CNOT3, ABCA9, IGF2BP2, SORL1, IQGAP2, GAB3, MSRA, TMPRSS5, KCTD5, FLRT3, SLC44A1, CXXC4, SKIC3, SLC3A2, MYO1B, ZCCHC9, RARB, TIGD7, TMEM182, FANCC, PRDM8, ANGPTL2, CCDC39, SLC15A2, PPP1R13B, ACOT11, AP3S2, PTPRB, ZNF93, ADAMTS6, LUM, HACD2, ZDHHC11B, SAMD4B, UST, FBXL6, SEC16B, POLG2, DMAC2L, PTGES2, PKDCC, ARFGAP1, VPS53, CSNK2A2, ITGA8, CPD, CUL3, PTPRR, VPS8, EYA4, TUBE1, JADE2, C9orf78, TBCB, CYBRD1, LRRC32, ZNF365, CEP89, AKT3, RBM23, WDR4, B3GNT5, PINK1, SDC3, PRKCH, PUSL1, COL8A1, ZC4H2, CYP2E1, PLCG2, BLOC1S6, LSP1, C1orf35, KDM4C, PPP1R16A, COQ8A, BLACAT1, PHPT1, FHAD1, AKR1C3, CPNE2, MTCH2, RIPK1, TNKS, MAGED2, INMT, DPH7, ABCB9, ELOVL1, DGAT1, BPTF, CIDEA, GOT2, GOLGA7, PPP2R2A, OPCML, CDC26, DLG2, NSMCE4A, MEF2C, MACROD1, LCOR, HS6ST1, NUP214, BLTP1, CAPZB, ITGB3BP, ARL5A, ENTREP1, ABO, GSAP, NMT2, MACROD2, LNPK, SIN3B, VPS45, SLC6A6, CDHR3, VPS33A, SVIL, CDNF, DLGAP4, ST6GAL1, CDCA3, ARPC3, MYRIP, PLCB4, NUP85, RBPMS, MAPK7, TIAM2, NRG1, MITF, LAMB1, COL5A1, CYP39A1, ZNF391, TCEA1, RALGAPA1, RSF1, TTLL7, PPP2R5A, PREX2, PHAX, PALM, SNRPN, KLF15, CD53, ABAT, SFXN4, NPFFR2, AGTPBP1, FLYWCH1, EDNRA, UBAC2
Column: pgen.1010168.s012.xlsx-Sheet1-Gene_Symbol
Caption: and lncRNA-mRNA network and a total RNA regulation network was built as shown in **S4**  The differentially expressed lncRNAs between keloids and corresponding adjacent normal skins.(XLSX)  Click here for additional data file

Genes (8): LAMA2, SELL, EGFR, ERBB3, LAMA3, IGF1R, ICAM1, LAMA1
Column: pgen.1010168.s018.docx-0-Unnamed_0; pgen.1010168.s017.xlsx-Fig_3D_Quantify_protein_bans-Unnamed_0
Caption: Submitted filename: review comments and response.docx  Click here for additional data file

Genes (5): RAB27A, TEX9, NEDD4, HHIPL2, PYGO1
Column: pgen.1010168.s018.docx-1-Unnamed_0; pgen.1010168.s017.xlsx-Fig_5C_Quantify_protein_bans-Unnamed_0
Caption: Submitted filename: review comments and response.docx  Click here for additional data file

Paper: PMC9202908 (part 1 of 3)
